Paper: PMC10034023
Source: Rummagene, which extracts columns of genes from supplementary tables. Genes are given as human symbols even where the study used another organism, and not in the table's order.

Column: Table_4.xlsx-115-x
Caption: Click here for additional data file
Genes (115): ABAT, ABCC8, ADCYAP1, AKR1C1, ANGPTL4, APOL1, APOL6, ASCL2, ASS1, BEX1, BMP5, CA9, CACNA1D, CHGA, CHGB, CHN1, CLCN3, CPE, CREB3L1, CTSE, DCX, DLK1, EDN1, EFNA1, EFNA4, ELF3, ENPP2, ENTPD3, EPB41L3, ETNK1, FBXL5, FRY, GAD2, GCG, GCH1, GNAI1, GNAS, GPRASP1, GPX3, GRIA2, HLTF, HOMER3, HOPX, IAPP, IFITM2, IL4R, IL7R, INA, INPP5F, INS, INSM1, ISG15, KCNA5, KCNMA1, KCNQ1, KIF5C, LTB, MAFB, MAGI2, MAP1B, MT1E, MT1M, MT1X, MXRA5, NAP1L2, NAP1L3, NEBL, NEUROD1, NFASC, NKX2-2, NOL4, PCSK1, PDZK1, PDZRN3, PEG3, PFN2, PNMA2, PPM1E, PRKACB, PRUNE2, PTPRN2, QPCT, RALYL, RBP4, RCAN2, RPA1, RTN1, S100A14, SCD, SCG2, SCG3, SCG5, SCGB2A1, SCGN, SERPINA4, SH3GL2, SLC17A6, SLC2A2, SLC6A8, SOX4, SSX2IP, STMN2, TGM2, THBS2, TNFAIP2, TNFSF14, TOR1AIP1, TOX3, TSPAN7, TSPYL4, TTR, TYROBP, UCHL1, VPS13C, ZBED5

Column: Table_1.xlsx-Table2-Genes
Caption: Click here for additional data file
Genes (31): AIM2, APIP, CARD8, CASP1, CASP4, CASP6, CASP8, DDX3X, DHX9, GBP1, GBP2, GSDMB, GSDMD, GZMA, GZMB, HMGB1, IL18, IRF2, MEFV, NAIP, NLRP1, NLRP2, NLRP3, NLRX1, NOD2, PYCARD, SERPINB1, TLR4, TNFRSF21, TREM2, ZBP1

Column: Table_3.xlsx-550-x
Caption: Click here for additional data file
Genes (550): AASDHPPT, ABAT, ABCC8, ABCE1, ABLIM3, ACADM, ACAP2, ACP1, ACSL1, ACTR6, ADAM12, ADAMTS9, ADCYAP1, ADNP, AGRN, AGTPBP1, AKAP11, AKR1C1, AKTIP, ALDH1A1, ALPK1, AMBP, AMZ2, ANAPC10, ANGPTL4, ANKMY2, ANKRD34C, ANKRD49, ANP32E, APOC2, APOL1, APOL6, ARFGEF2, ARHGEF9, ARID5B, ARL3, ARMCX1, ARMCX5, ASCL2, ASF1A, ASS1, ATF1, ATG3, ATP4A, ATP6AP2, ATP6V0A2, ATP6V1B2, ATP6V1H, ATP8B1, AZIN1, BCAS2, BCL2L13, BCL3, BCLAF1, BDKRB2, BET1, BEX1, BEX4, BLTP3B, BMP5, BTBD3, BTG3, C11orf58, C14orf132, C1QBP, C4A, CA9, CACNA1D, CALM1, CAPN7, CAPRIN1, CAPZA2, CARD10, CARD14, CASD1, CAT, CBFB, CCDC47, CCT6B, CD200, CD46, CD74, CDC37L1, CDC40, CDC42EP3, CDC50B, CDC5L, CDH15, CDK7, CEBPD, CEL, CEP15, CGRRF1, CHGA, CHGB, CHN1, CHUK, CLCN3, CLCN4, CLGN, CNBP, COPS4, COX11, CPD, CPE, CPNE3, CREB3L1, CRY1, CTBS, CTR9, CTSE, CUL3, CX3CL1, CYB5R4, CYCS, CYP4F12, DBT, DCK, DCTN6, DCX, DDC, DDHD2, DDX46, DHRS2, DHRS7, DHX29, DLD, DLK1, DMXL1, DNAJB9, DNAJC6, DPM1, DYNC1I1, DYNC1LI1, DYNLT3, DYRK2, EAPP, EDN1, EEF1E1, EFNA1, EFNA4, EHD2, EIF5, ELF3, ELOVL5, ENOPH1, ENPP2, ENPP4, ENTPD3, EPB41L3, EPS8L1, ERBB2, ERGIC2, ETFDH, ETNK1, EVX1, FAIM, FAM8A1, FBXL5, FBXO3, FECH, FHL3, FNDC3A, FNDC4, FRY, FUCA1, FUT6, FZD5, FZD6, G3BP2, GAD2, GALC, GBP2, GCG, GCH1, GCKR, GCSH, GFPT2, GLRX3, GNAI1, GNAS, GOLGA5, GPRASP1, GPX3, GRIA2, GRSF1, GSDMB, GSTA4, GTF2B, GTF3C3, HAMP, HAT1, HBS1L, HIPK1, HLA-DRB1, HLF, HLTF, HMGA1, HMGB2, HMGCR, HNRNPH2, HOMER3, HOPX, HPRT1, HSD17B11, HSD17B12, HSF2, HSPA13, IAPP, IBTK, IDE, IDO1, IFITM2, IGF2BP2, IL4I1, IL4R, IL7R, ILF2, IMPA1, INA, ING2, INPP5F, INS, INSM1, IRF7, ISG15, ISOC1, ITFG1, ITGB3BP, KAT2B, KCNA5, KCNJ6, KCNMA1, KCNQ1, KCTD3, KIF5C, KLF5, KLHDC2, KPNA3, LAMP2, LANCL1, LBP, LIPA, LMBRD1, LMNA, LRRC8B, LSM14A, LTB, LY6D, LYPLA1, MAFB, MAGEL2, MAGI1, MAGI2, MAN1A1, MAP1B, MAP4K3, MARK1, ME1, ME2, MEGF9, METAP2, MFN1, MKNK2, MT1E, MT1G, MT1H, MT1M, MT1X, MT2A, MTMR6, MXRA5, MYO1C, NAE1, NAP1L2, NAP1L3, NASP, NBEA, NCKAP1, NDUFA5, NDUFB6, NDUFS1, NEBL, NECAP1, NEUROD1, NFASC, NKX2-2, NME7, NMNAT2, NOL4, NPTN, NUDT9, NUP153, NUP54, OAT, ODC1, OPA1, OSBPL8, OSTM1, PAFAH1B1, PAM, PANK3, PCLO, PCSK1, PDCD10, PDGFB, PDIA6, PDLIM4, PDLIM7, PDZD2, PDZD8, PDZK1, PDZRN3, PEG3, PFKM, PFN2, PGF, PGRMC2, PHACTR2, PIK3R4, PJA2, PLAGL1, PLCB1, PLCB4, PLEKHA4, PLEKHF1, PLEKHF2, PMEPA1, PNMA1, PNMA2, POLE3, POP4, POT1, PPM1A, PPM1E, PPP1R12A, PPP1R13L, PPP2CB, PPP2R3C, PRDX3, PRDX4, PREPL, PRKACB, PRKAR1A, PRKAR2B, PRKD3, PRKRA, PRPF18, PRPS1, PRUNE2, PSMA2, PSMA3, PSMD10, PSMD11, PSMD14, PSMD6, PSMG1, PTAFR, PTCD3, PTGES3, PTPRN2, PTS, PYCARD, PYROXD1, QPCT, RAB11FIP2, RAB21, RAB2A, RAD23B, RALYL, RANBP2, RANBP6, RARRES2, RB1CC1, RBBP4, RBP4, RCAN2, RCBTB1, RCBTB2, RCHY1, RDX, REV3L, RGS7, RIOK2, RNF13, RNF138, RNF14, RNF24, RNF6, ROBO1, RPA1, RPL3L, RPS6KA2, RRN3, RRP15, RTN1, RWDD3, S100A11, S100A14, SAR1B, SCD, SCG2, SCG3, SCG5, SCGB2A1, SCGN, SCP2, SDC1, SDC2, SEC14L4, SEC23B, SEC23IP, SEC24B, SEC24D, SEC63, SEL1L, SENP6, SERINC1, SERINC2, SERPINA3, SERPINA4, SERPING1, SF3B1, SGCE, SH2B2, SH2D4A, SH3GL2, SHOC2, SKIC8, SLBP, SLC17A6, SLC18A2, SLC25A32, SLC25A46, SLC28A1, SLC28A3, SLC2A2, SLC35E1, SLC39A6, SLC67A1, SLC6A8, SLC9A6, SLPI, SLTM, SMARCA5, SMARCE1, SMC3, SNAP91, SNX2, SNX4, SOCS2, SOX4, SPCS1, SRD5A1, SRI, SSX2IP, STAM, STMN2, STOML2, STRAP, STX3, STXBP1, SUCLA2, SYNCRIP, TACSTD2, TAOK1, TASP1, TBC1D9, TCEA1, TCEAL1, TEAD4, TEX13A, TFB2M, TFR2, TGM1, TGM2, THBS2, TLK1, TM9SF2, TMC6, TMCO1, TMED5, TMEM131, TMEM135, TMEM14B, TMEM33, TMEM63A, TMEM70, TNFAIP2, TNFSF11, TNFSF14, TNIP1, TNNI2, TOB2, TOM1L1, TOMM20, TOR1AIP1, TOX3, TPD52, TPRKB, TRADD, TRIM9, TRIP10, TRMT11, TSN, TSNAX, TSPAN7, TSPYL1, TSPYL4, TSPYL5, TST, TTC19, TTR, TXNDC9, TYROBP, UAP1, UBL3, UCHL1, UCN, UGT2B15, UNC50, UPF3A, USO1, USP1, USP16, UTP18, VAMP7, VBP1, VPS13C, VRK1, VWA1, WASF3, WFDC2, WNT7B, XPO1, YTHDC2, ZBED5, ZC3H13, ZC3H7B, ZCCHC14, ZFAND1, ZNF160, ZNF365, ZNF444, ZNF451, ZNF710, ZNG1A, ZNHIT3, ZNHIT6, ZZZ3
